Paper: PMC12688277
Gene lists read by software from the paper's tables and supplementary files (Rummagene). Names were converted to human gene symbols, whatever the organism studied; row order is not kept.

Column: Table1.xlsx-Demethylation_gene-Gene_Symbol
Genes (336): A1CF, ABCB1, ABCG2, ACTA1, ACTB, ACTC1, ACTG1, AHRR, AICDA, AKT1, ALB, ALDH1A1, ALKBH1, ALKBH2, ALKBH3, ALKBH4, ALKBH5, ALOX15, AOX1, APAF1, APC, APEX1, APOBEC1, APOBEC2, APOBEC3A, APOBEC3B, APOBEC3C, APOBEC3F, APOBEC3H, AR, ARID5B, ASH2L, BAX, BCL2, BIRC5, BMP6, BRAF, CASP3, CASP8, CAT, CAV1, CBX5, CCND1, CD274, CD40LG, CD70, CDH1, CDH3, CDKN1A, CDKN2A, CDKN2B, CDX2, CGAS, COQ3, COQ7, CREB1, CSF1, CTBP1, CTCF, CTNNB1, CXCR4, CYB5A, CYCS, CYP11A1, CYP17A1, CYP19A1, CYP1A1, CYP1A2, CYP1B1, CYP2A6, CYP2B6, CYP2C18, CYP2C19, CYP2C8, CYP2C9, CYP2D6, CYP2D7, CYP2E1, CYP2J2, CYP3A4, CYP3A43, CYP3A5, CYP3A7, CYP4A11, CYP4F11, CYP51A1, DACT2, DAPK1, DMGDH, DNMT1, DNMT3A, DNMT3B, DPPA3, E2F1, EGFR, EGR2, EHMT2, EPAS1, ERBB2, ERCC1, EREG, ESR1, ESR2, EZH2, FAS, FH, FMR1, FOS, FOXP3, FTO, G3BP1, GADD45A, GATA1, GDF15, GFRA1, GLYR1, GP6, GPS2, GSE1, GSTP1, GSTT1, GUSB, H1-4, H2BC12L, H3-3A, H3-3B, H3-4, H3-5, H3C1, H3C10, H3C11, H3C12, H3C13, H3C14, H3C15, H3C2, H3C3, H3C4, H3C6, H3C7, H3C8, H3Y1, H3Y2, H4C1, H4C11, H4C12, H4C13, H4C14, H4C15, H4C16, H4C2, H4C3, H4C4, H4C5, H4C6, H4C8, H4C9, HDAC1, HDAC2, HDAC9, HIF1A, HLA-B, HLA-G, HMCES, HMG20B, HMGB1, HNRNPA2B1, HNRNPAB, HPRT1, HR, IDH1, IDH2, IFNB1, IFNG, IGF2, IL1B, IL2RA, IL3, IL4, IL6, ING1, IPO5, JMJD1C, JMJD6, JUN, KDM1A, KDM1B, KDM2A, KDM2B, KDM3A, KDM3B, KDM4A, KDM4B, KDM4C, KDM4D, KDM4E, KDM4F, KDM5A, KDM5B, KDM5C, KDM5D, KDM6A, KDM6B, KDM7A, KEAP1, KMT2D, KRAS, L3MBTL3, LYZ, MAEL, MAGEA1, MAGEB2, MAOB, MAPK8, MBD1, MBD2, MBD3, MBD4, MDM2, MECP2, MET, MGMT, MIB2, MLH1, MMP13, MMP2, MMP9, MSMO1, MTAP, MTHFR, MUC2, MYC, NFE2L2, NR1H2, NR1I2, NR1I3, NR3C1, OGG1, OGT, OPRM1, OSM, PARP1, PCNA, PDCD1, PHF19, PHF2, PHF21A, PHF8, PKN1, PLD6, POLB, POLR2L, POR, POU5F1, PPIG, PPME1, PPP2CA, PRDX1, PRKCA, PRKCB, PRKDC, PRMT5, PROM1, PROSER1, PRTN3, PTEN, PTGS2, PTPA, PTPN6, RAD23B, RARA, RARB, RASSF1, RB1, RCOR1, REST, RIOX1, RIOX2, RSBN1, RSBN1L, RUNX1, RUNX3, RXRA, SARDH, SERPINB5, SET, SETD7, SFRP1, SFRP2, SLC5A8, SLC6A3, SNAI1, SNCG, SOCS1, SOX2, SP1, SPI1, SPINT2, SSRP1, STAT3, STAT6, STPG4, SULT1A1, SULT1A3, SULT2A1, SUPT16H, SUPT6H, TAL1, TDG, TERT, TET1, TET2, TET3, TFPI2, TGFB1, TIMP1, TIMP2, TNF, TP53, TP73, TXNIP, UGT1A1, UGT2B7, UHRF1, UTY, VDR, VEGFA, VIM, WDR5, WIF1, XRCC1, XRCC5, XRCC6, YTHDF2, ZMYM2, ZNF217

Column: Table1.xlsx-Demethylation_gene-Gene_Symbol_1
Genes (311): ABCC1, ABCC2, ABCC4, ABCG1, ACE2, ACHE, ACKR3, AHR, AKAP12, AKR1A1, ALDH2, ALDH3A1, ALDH9A1, ALOX5, AMD1, AOC3, APOA1, APOA4, APOC3, AREG, ASCL2, ATM, AZI2, BCOR, BDH2, BMP2, BRCA1, BTG3, CASP1, CASP9, CBLL2, CBX3, CCL26, CCNA2, CCND2, CD36, CD44, CDH13, CDK2, CDKAL1, CDKN3, CDO1, CIITA, CLDN4, COL10A1, COL4A3, COXFA4L3, CSRP1, CTAG1B, CTCFL, CTHRC1, CUL4A, CXADR, CYB5R3, CYP20A1, CYP26A1, CYP26B1, CYP27A1, CYP2A13, CYP4F2, DACT1, DCLK1, DDX3X, DFFA, DHX33, DKK3, DLC1, DNASE1, DNTTIP1, DOT1L, DPH7, DUX4, EHMT1, EIF2AK3, EIF4EBP1, EP300, EPCAM, EPHX1, ERBB4, ERCC4, ERCC5, ERG, ERG28, ERV3-1, ESRRA, F2, FASLG, FBP1, FBXO22, FEZF1, FHIT, FKBP5, FMOD, FOXA1, FOXA2, G6PC1, GAD1, GADD45B, GAGE1, GATA3, GDNF, GFRA4, GLP1R, GNB4, GPX3, GRIN2B, GSK3B, GSTA1, GSTM1, H2AX, H2AZ1, H3-7, HELLS, HGF, HMOX1, HNF4A, HRAS, HSP90AA1, HSPA1A, HSPA5, IFITM3, IFNA1, IGF1R, IGFBP3, IGFBP7, IGK, IL17A, IL1A, IL32, IL7R, ING4, INHBA, INSM1, IQGAP1, ITGB1, KAT7, KDM8, KIR2DL1, KIR2DL2, KIR2DL3, KIR2DS4, KIR3DL1, KIT, KLK3, KMT2A, KMT2C, KMT2E, L3MBTL1, LAMB3, LAMC2, LCMT1, LDHA, LEP, LIG3, LPL, LRIG1, LTF, MAGEA3, MAOA, MAP2, MAPK1, MAPK14, MAPK3, MAPT, MARVELD1, MCM2, MDC1, MEF2D, METTL23, MGST1, MKI67, MLST8, MMP3, MSH2, MSH6, MSR1, MYEOV, MYOD1, NANOG, NAT2, NCOA1, NCOA6, NEIL1, NEIL2, NFKB1, NOS2, NQO1, NR0B2, NR1H3, NR1H4, NRAS, NRN1, NUDT6, NUF2, NUP37, OCIAD2, OLFM1, OLR1, OPRD1, PAX4, PAXIP1, PDCD4, PDGFD, PDHA2, PDP1, PDPN, PGK1, PGK2, PIAS4, PIK3CA, PLAU, PNKP, PPARG, PPP1R12A, PPP2CB, PPP2R1A, PRDM2, PRF1, PRIMA1, PRKG1, PRM1, PTGES, PTK2, PYCARD, RAD23A, RBBP5, RBBP7, RBP2, RCOR2, RELN, RFXAP, RHOA, RNF168, RNF4, RNF8, RUBCNL, SALL4, SAV1, SETD2, SEZ6L, SFPQ, SFRP4, SHC1, SIM2, SIRT1, SLC22A16, SLC25A22, SLC2A4, SLC5A7, SLC6A4, SLC7A11, SLCO1B1, SMAD3, SMAD4, SOD1, SOX9, SP7, SPARC, SQSTM1, SRC, STAT1, STK4, SULT1E1, SVIL, TAGLN, TARDBP, TCF21, THBS1, TIMP3, TIRAP, TKT, TLR2, TLX1, TMC6, TNFAIP3, TNFRSF10A, TNFRSF10B, TNFRSF1A, TNFSF10, TNRC6C, TOP1, TOP2A, TOP2B, TOX, TP53BP1, TRDMT1, TRIM28, TUBA1B, TUG1, TYMP, TYW2, TYW3, UCHL1, UHRF2, USP7, VEGFC, VHL, WNT1, WNT5A, WT1, XAF1, XDH, XIAP, YAP1, YBX1, ZMYM3, ZMYND8, ZNF154, ZNF281, ZNF334, ZNF516

Column: Table1.xlsx-Demethylation_gene-Gene_Symbol_2
Genes (338): ABCA1, ABCB11, ABCC3, ABCC6, ABL2, ACP1, ACTA2, ACTBL2, ACTG2, ADAM17, ADH1B, ALCAM, ALKBH7, ALKBH8, ALOX15B, ALPP, ALX3, ANXA5, APOA5, APOBEC3D, APOBEC3G, ARNT, ASCC1, ASCC2, ASCC3, ATF4, ATF5, ATP5F1B, AURKA, AVPR2, BAD, BAK1, BAP1, BCHE, BCL2L1, BCL2L11, BDNF, BID, BLMH, BNIP3, BPTF, BRCA2, BRD4, BRMS1, BST2, BTK, CASP6, CASP7, CBL, CBX1, CBX4, CCL18, CCL2, CCL3, CCNB1, CCR5, CD47, CD80, CDC25C, CDC6, CDK1, CDKN1B, CEBPA, CEBPB, CFLAR, CGA, CHD3, CHD4, CHEK1, CHEK2, CHUK, CLU, COL2A1, COMT, CREBBP, CRHR2, CSF1R, CSF3, CSNK1G3, CSNK2A1, CSNK2A2, CTSV, CYP26C1, CYP4F3, DCK, DDAH2, DDIT3, DEFB4A, DENND3, DKK1, DLL3, DPYD, DRD2, DSPP, DTNBP1, DUSP19, EEF1A1, EGR1, EOMES, EPHX2, ERCC2, ESRRB, F2RL1, F3, FABP5, FBXL19, FCER1G, FEN1, FMO3, FMR1, FOXO1, FOXO3, G0S2, GATD3, GJA1, GMNN, GNAS, H2AC12, H2AC19, H2AC20, H2AC21, H2AZ2, H2BC3, H2BC4, HBB, HCFC1, HCN2, HDAC3, HES1, HGFAC, HIF3A, HK2, HLA-A, HMG20A, HMGCR, HNRNPH1, HNRNPK, HOXA1, HOXA9, HRH1, HSD17B10, HSPA4, HSPA8, HSPA9, HSPD1, HTT, ICAM1, IGF1, IGF2R, IGFBP5, IL10, IL11, IL17RC, IL1R1, IL6R, INSR, IRF1, ITGAL, JAK2, JARID2, JMJD8, KAT5, KIR2DL4, KITLG, KLF6, KLHL8, KLRK1, KMT2B, LATS1, LGALS1, LGALS3, LGR5, LMNB1, LYN, MACROH2A1, MACROH2A2, MADD, MAGEA11, MAGEA12, MAGEB16, MAP1LC3A, MAP2K1, MAPK10, MAPK11, MAPK12, MAPK13, MAPK15, MAPK4, MAPK6, MAPK7, MAPK9, MAT2A, MCL1, METTL16, MMACHC, MPO, MS4A2, MSTN, MT-ND2, MTA1, MTA2, MTA3, MTOR, MUTYH, MYCN, N4BP2, NBN, NCAPD3, NCAPG2, NCOA2, NCOA3, NCOR1, NFKBIA, NIBAN2, NOG, NOS3, NOTCH1, NPM1, NR0B1, NR2E1, NR4A1, NRG1, NTN4, NUP98, OGFOD1, OTUD4, PAX6, PBRM1, PCDH17, PDGFRB, PELP1, PENK, PIAS1, PIK3CG, PIK3R1, PIK3R2, PIPOX, PLCD1, PLK1, PMAIP1, PML, POLH, POLR1B, POLR1C, PON1, PPARA, PPP6R3, PRDM1, PRDX5, PRMT1, PRSS1, PTK2B, PVR, RAC1, RAD51, RAF1, RAPGEF1, RARG, RARS1, RBBP4, RBX1, RCVRN, RECK, REEP3, RELA, RNF2, RORC, RPA2, RREB1, S100P, SDHB, SELE, SETD1A, SETDB1, SFMBT1, SFXN1, SHC3, SIN3A, SLC19A1, SLC22A11, SLC22A6, SLC22A7, SLC22A8, SLC26A6, SLC28A1, SLC29A1, SLC2A5, SLC45A4, SMYD2, SMYD3, SNCA, SOCS3, SOD2, SP3, SQLE, SRCAP, SRD5A1, STAT5A, STPG1, SULT1A2, SUMO1, SUMO2, SUV39H1, SUZ12, SYK, SYNCRIP, TAT, TBL1XR1, TCL1A, TGFA, THBS3, THPO, THRB, TLR4, TLR9, TMLHE, TNFRSF10C, TNFRSF10D, TPMT, TPO, TSPO, TXNRD2, TYMS, UBE2D1, UBTF, UGT1A10, UGT1A6, UGT1A7, UGT1A8, UGT1A9, USF1, USP9X, VAV1, VCP, YTHDF1, ZHX2, ZMPSTE24, ZMYM4

Column: Table1.xlsx-Demethylation_gene-Gene_Symbol_3
Genes (344): AASS, ABCB4, ABCC10, ABCC11, ABCC5, ACADM, ACTR2, ADAMTS8, ADH1C, ADH5, AFP, ANXA1, ARSA, ARX, ATAD5, ATP5F1A, ATP5F1C, ATR, ATRX, ATXN2, AURKB, AXIN2, BBC3, BCL3, BIRC2, BIRC3, BIRC7, BRINP1, CACNA1A, CACNA1H, CAD, CADM1, CALCA, CAMK2G, CARD16, CASP2, CBLB, CBR1, CBR3, CCNA1, CCNE1, CCNK, CDKN1C, CDX1, CGB3, CGB5, CGB7, CHAF1B, CHAMP1, CHD1, CHD5, CHFR, CHGA, CHN2, CIDEC, CISH, CLDN6, CMTM5, CNOT4, CNTN2, CRAT, CSF2, CTAG1A, CTBP2, CTNND1, CTSB, CTSD, CUL1, CUX1, CXCL12, CXXC1, CYP2W1, CYP7A1, DCC, DCD, DCLRE1C, DCN, DDX17, DDX21, DFFB, DHFR, DIABLO, DLEC1, DLG5, DNAH8, DNTT, DPYS, DR1, DRD1, DTYMK, DYNC2H1, E2F6, ECRG4, EED, EGLN1, EIF2AK2, EIF4E, EIF4G1, ENO1, ENO2, ENOSF1, EPO, ETFA, ETFB, EXO1, EXOSC10, EXOSC9, F10, FAF1, FAM9B, FBN2, FBXL12, FBXL7, FCGR2A, FGFR1, FGFR4, FGR, FHL2, FLG, FLT3, FMO1, FMO4, FNTA, FNTB, FPGS, FRG1, FUT7, FYN, G6PD, GAL, GALNT14, GATA4, GATA5, GATA6, GATAD2B, GFER, GIN1, GLO1, GNL3, GNRHR, GPT, GRP, GSR, GZMB, H2AC25, H2BC21, HBG2, HCN1, HHIP, HLA-DRB1, HLTF, HMMR, HNRNPF, HOPX, HOXB1, HOXB9, HPSE, HSP90AB1, HSPB1, HUWE1, ICA1, ID4, IDS, IER3, IFI27, IFNA2, IKBKB, IKZF2, IL19, IL2, INTS2, IQSEC2, IRF7, IRF8, IRS1, JAK1, JUNB, JUP, KCNQ1, KHDRBS1, KLC1, KLF4, KLK10, KLK11, KRT8, LAS1L, LDB1, LEFTY1, LHCGR, LIG1, LRWD1, MAL, MAP3K1, MAX, MEGF11, MPHOSPH8, MRE11, MRTFB, MTR, MUC16, MVP, MYB, MYOCD, NCOR2, NEU1, NF2, NKRF, NME1, NOL9, NOP2, NOS1, NR2F2, NR4A3, NSD1, NT5C1A, NTRK2, NUMA1, NUP50, NXF2, NYNRIN, OSGEP, PAPOLA, PARD3B, PAX5, PCDH10, PCIF1, PDPR, PERP, PF4, PFKM, PGP, PGR, PHF5A, PIAS2, PIGB, PIK3CB, PLA2G1B, PLA2G6, PLCG2, PNLIP, POGZ, POLI, POLK, POMC, PPAT, PPP1CA, PPP2R5D, PPT1, PRDX4, PRKAA2, PRKAB1, PRMT6, PRPF8, PSMC4, PTAFR, PTGS1, PTPN11, PTPRC, PXN, PYM1, RAD50, RAD54L2, RBP1, REV3L, RFPL4B, RFX1, RGL4, RGS4, RGS5, RHO, RNF111, RNF7, RPA1, RPL3, RPL4, RPSA, RUVBL1, S100A2, S100B, SEC24C, SELPLG, SERPINA7, SFN, SFRP5, SHBG, SHMT1, SHMT2, SKP1, SLC17A5, SLC25A4, SLIT1, SLIT2, SLX4, SMARCC2, SMC1A, SMN1, SMN2, SPTAN1, SREBF1, SSBP2, ST6GALNAC4, STAR, STK11, SULT1A4, SULT1B1, SULT1C2, SULT1C3, SULT1C4, SULT4A1, SULT6B1, SYP, TBXAS1, TCF12, TCF3, TCF4, TEX10, TFF1, TMEM167A, TMPO, TNFSF13B, TP53AIP1, TPT1, TRAF1, TSHB, TTR, TUBB, TUBB1, TXN, UGCG, UGT2B17, UMPS, UPP1, UPP2, VWF, WNT5B, XRCC3, XRCC4, ZAP70, ZBTB2, ZBTB21, ZBTB33, ZMYND10, ZNF451, ZSCAN25

Column: Table1.xlsx-Demethylation_gene-Gene_Symbol_4
Genes (314): ADA, ADAM33, ADAMTS1, ADAMTS18, ADIPOQ, AGT, AHNAK, AMACR, ANO1, ANXA2, APC2, APOE, APP, AQP1, AQP5, ARID1B, ASNS, ATF2, ATF3, ATF7IP, AXIN1, BAG2, BAZ1A, BAZ1B, BHLHE40, BMP2K, BTRC, BUB1B, C1orf56, CA1, CA3, CARM1, CARS1, CASR, CAVIN3, CBFA2T3, CBS, CBX8, CCL14, CCR6, CCR7, CD177, CD79A, CD79B, CDC20, CDK4, CDK6, CEP131, CNKSR2, CNMD, COL1A1, CR2, CRABP2, CRYAA, CSN2, CXCL10, CXCL14, CYP11B2, CYP27B1, CYP2B6, CYP2F1, CYP3A7-CYP3A51P, DAB2, DAO, DAXX, DBNL, DCP2, DDO, DDX11, DDX53, DGKQ, DMBT1, DNMT3L, DPP4, DSC3, DTNA, E2F4, EBF1, EDN3, EDNRB, EEF1G, EIF2S3, ELF4, ELOB, EME1, EMP3, ENG, EPB41L3, ERVW-1, ETS1, ETV2, FADD, FANCA, FANCF, FBLN1, FBXW7, FLT1, FMO2, FOXC2, FOXM1, FRG2, FRZB, FTHL17, FUS, GABRE, GAGE12I, GAGE2D, GAGE4, GAGE5, GAGE6, GAGE7, GAGE8, GAPDH, GAS7, GATA2, GCH1, GDF5, GFI1, GFI1B, GLI1, GLIPR1, GNA11, GPC3, GPM6A, GPN1, GTF2A1, HBG1, HIC1, HMGA1, HMGA2, HNF1A, HNF1B, HNRNPU, HOXA10, HP1BP3, HPGD, HSPB8, HTR3A, ID1, ID2, IGFBP2, IKZF1, IL12RB2, IL13, INHA, INS, IPO8, IRF5, ITGA2, ITGB3, ITIH5, ITPR3, JADE2, JAK3, KL, KLK6, KLLN, L1TD1, LAMA3, LMNA, LRAT, LRRC32, LYL1, MAD2L1, MAF, MAGEA4, MAGEB1, MCAM, MDN1, MEFV, MEOX2, MEST, METTL3, MICB, MMP1, MMP14, MRTFA, MT-CYB, MT1G, MUC1, MUC5AC, MUC6, MUS81, MXD1, NAMPT, NAT1, NDRG2, NES, NFATC1, NFIL3, NID2, NKX2-1, NNAT, NR4A2, NR5A1, NRF1, NTHL1, NXF2B, OLFM4, ONECUT2, OPCML, ORC1, ORC2, ORC3, ORM2, PACRG, PADI4, PARN, PCGF6, PCNX1, PDE5A, PDLIM5, PEG3, PHF20L1, PMS1, POLR2A, PPARGC1A, PPP2R2B, PPP3R2, PRDM13, PRDX2, PRKCZ, PRKN, PROX1, PRSS8, PSEN2, PTCH1, PTPRO, PXMP4, RAP1GAP, RASSF10, RBM15B, RBM33, RCOR3, RHOBTB2, RING1, RNF43, ROBO1, ROBO4, RPGRIP1L, RPS27A, RTL1, S100A4, SAMD14, SCAI, SDHA, SEMA3B, SENP2, SENP3, SETMAR, SHH, SHOX2, SIRT5, SKP2, SLC22A4, SLC39A6, SLC6A2, SLITRK3, SLX4IP, SMAD1, SMAD2, SMARCA4, SMC3, SMCHD1, SNRPN, SOST, SOX17, SPIN1, SRY, SSBP3, SYNE1, TAC1, TACC3, TAF2, TBK1, TEX15, TGFBR1, TGM2, THBD, THEM4, TMEFF2, TMEM121B, TMEM185A, TNFRSF11B, TNFSF11, TPBG, TPM1, TPM2, TPR, TRIM26, TRIM33, TRIML2, TSHR, TSPY1, TTPA, TUBB3, TUBB4B, TUBB6, TWIST1, TYR, UBE2D3, UGT2B4, VGLL3, WRN, WWOX, XPC, YY1, ZBED1, ZBTB25, ZEB1, ZEB2, ZFPM1, ZMAT3, ZNF496

Column: Table1.xlsx-Demethylation_gene-Gene_Symbol_5
Genes (349): ABL1, ACE, ACIN1, ACVR2A, ADAM12, ADAMTS7, ADAMTS9, ADNP, ADPRH, AHCY, AIM2, AJAP1, ALDH5A1, ANGPT2, ARF1, ARID1A, ASH1L, ATF1, ATF6, ATG4B, ATG5, ATP5F1D, AXL, AZGP1, BCAR1, BCL6, BCLAF1, BGLAP, BMAL1, BMI1, BRD7, BTG1, C9orf72, CAMTA1, CCN2, CCNT1, CD34, CD82, CD9, CDC25A, CDC5L, CDCP1, CDH2, CDH4, CDK9, CEBPD, CENPV, CFTR, CHD8, CLDN3, CLDN7, CLTA, CLTC, COX5A, CPS1, CRABP1, CREM, CRY2, CST6, CSTA, CSTB, CTAG2, CUL2, CUL4B, CXCL16, CXCL8, CXCR2, CYP24A1, CYP46A1, DCT, DDB1, DDX5, DHCR24, DKK2, DOK1, DOK7, DSC2, DSG1, DSG2, DSG3, DSP, DUSP2, EDIL3, EDN1, EGLN3, EGR3, EIF4A3, ELF1, ELOC, ENDOG, ENTPD1, EPHA1, EPHA5, ESRRG, EXT1, FAM20C, FANCC, FANCG, FBP2, FGB, FHL1, FKBP4, FLI1, FLNA, FOLH1, FOSL1, FOSL2, FOXD3, FOXP4, GABRD, GADD45G, GCLC, GJB2, GLI2, GLS2, GNGT2, GPX2, GRB2, GRIA1, GRIN2A, GRN, GTF2H5, GTF2I, HDAC4, HEYL, HNRNPC, HNRNPD, HNRNPL, HNRNPM, HOXA11, HOXA5, HOXB13, HOXD10, HOXD9, HRH2, HS3ST2, HSD11B2, HSD17B1, HSPA1L, HSPA6, HTR2A, ICMT, IFITM1, IKZF3, IL18BP, IRF4, ITGA6, ITGAM, KANK1, KANSL1, KAT6B, KAT8, KCNA4, KISS1, KISS1R, KLF10, KLF5, KLRB1, L1CAM, LAMP2, LDHB, LDHC, LIF, LOX, LOXL2, LRPPRC, LRRC4, LRRK2, LZTS1, MAD1L1, MAFB, MAGEB3, MAGEB4, MAP1LC3B, MAT1A, MATR3, MB, MDK, MED1, MEF2A, METTL14, MME, MMP7, MUC4, MX1, MYD88, MYH10, MYH14, MYH9, MYL12A, MYL6, MYL9, MYOG, NDN, NEK2, NFIC, NGFR, NID1, NLRC4, NNMT, NOLC1, NR5A2, NR6A1, NSD2, NTS, NTSR1, NTSR2, OAS2, OLIG2, P2RX7, PABPC1, PAK1, PAK4, PAQR3, PAWR, PCDHGA11, PCK2, PCSK6, PDC, PDGFB, PDX1, PER1, PGF, PITX1, PKM, PKP1, PLAGL1, PLAUR, PLCE1, PLEC, PLK2, POLR2C, POLR2D, PRDM16, PRDM5, PREX1, PRSS21, PTGDR2, PTGIS, PTHLH, PTP4A3, PTPN22, PTPRG, RAB27A, RAN, RANGAP1, RARRES1, RASGRF1, RASSF2, RBL1, RBP4, RBPJ, RET, RHD, RHOC, RNMT, RPS6, RPS6KB1, RSPO1, RUNX1T1, RUNX2, S100A6, SBSN, SCGB3A1, SCN10A, SDC1, SELENBP1, SEPTIN9, SETBP1, SF3B1, SF3B2, SLC16A1, SLC16A7, SLC22A5, SLC23A2, SLC25A5, SLC25A6, SLC2A10, SLC2A3, SLC46A1, SLCO2A1, SMAD6, SMAD7, SMARCA2, SNAI2, SNIP1, SNW1, SOCS2, SOD3, SOSTDC1, SOX4, SPARCL1, SPOCK2, SPRY1, SRF, SS18, SST, SSTR1, SSTR2, SSX5, ST6GAL1, ST8SIA1, STC2, STEAP4, STING1, TACR1, TAF1, TAF15, TAP2, TBP, TBX5, TCOF1, TDRD1, TES, TF, TFAM, TFF2, TFF3, TGFBR2, TGIF1, THBS4, TIAM1, TICAM1, TJP1, TNFRSF4, TNFRSF8, TOPBP1, TPM3, TRAF4, TRAF6, TRIM16, TRIM21, TRIM68, TYW5, UBA7, UBE2I, UGT1A3, UNG, UQCRH, USF2, USP22, USP28, WIPF1, WWTR1, YWHAB, YWHAE, YWHAQ, YWHAZ, ZIC1

Column: Table1.xlsx-Demethylation_gene-Gene_Symbol_6
Genes (299): ACAT2, ACTL7B, ACVR1, ACVRL1, ADAMTS14, ADAR, ADCY3, ADM, ADORA2A, AGTR1, ALK, ANKRD18B, ANPEP, APRT, ARHGAP26, ARHGEF19, ARHGEF2, ARL11, ARMCX2, ASS1, ATP2A2, AURKC, BAGE, BARD1, BCAR3, BCL2L10, BCR, BGN, BIK, BLK, BLM, BLTP3A, BMP4, BNC1, BPIFA1, BPIFB1, BRD8, BSG, BTG2, C1D, C1QBP, CACNA1C, CACNB2, CALML5, CAMK2B, CASP10, CCER1, CD14, CD4, CD8A, CDC42, CDH11, CDK2AP1, CDKN2C, CFL1, CGN, CHRNA7, CIAPIN1, CLDN1, CMTM3, CNR2, COL1A2, COL5A1, CRBN, CREBL2, CSAG2, CSAG3, CSF2RB, CSNK1A1, CSPG4, CT55, CTSH, CUBN, DCAF1, DCAF5, DDB2, DENND2D, DICER1, DKC1, DLK1, DPP6, DRD4, DSC1, DTL, DUSP22, DVL2, DYNC1H1, DYRK2, EFEMP1, EGF, EIF4A1, ELANE, EPOR, ERCC3, ESCO1, ETV6, EZHIP, FANCD2, FBN1, FDFT1, FECH, FEZF2, FILIP1L, FKBP1A, FOLR1, FST, FURIN, FZD1, GABRA1, GABRA3, GABRB2, GAGE2A, GAGE2C, GAGE2E, GAMT, GANAB, GH2, GHSR, GJB1, GLUL, GNAQ, GNMT, GRIN1, GRM1, HCK, HDAC5, HERPUD1, HEXIM1, HNRNPH3, HOXC11, HSP90B1, HTR1A, IDO1, IFI44L, IFNK, IHH, IRAK4, ITGA4, ITGA5, ITGB4, JAG1, JMJD7, KAT2B, KDR, KLF3, LAMTOR5, LANCL1, LCK, LDLR, LEF1, LGALS7, LIN7C, LRP2, MAG, MAGED4, MALT1, MAP4K4, MAP7, MECOM, MED7, MGME1, MITF, MORC3, MST1R, MT1M, MYCBP2, NF1, NFATC2, NGF, NKTR, NLRP3, NPHS1, NR3C2, ODC1, OXTR, PAGE1, PAGE2, PAH, PCMT1, PDE3A, PDHA1, PDLIM2, PGD, PHF12, PITX2, PMS2, PNN, POLG, POU2F3, PPM1D, PPP1CC, PRAME, PRKD1, PRNP, PRSS50, PSEN1, PSMB8, PSPC1, PSPH, PTGER2, PTGER4, RAB25, RAB4A, RANBP2, RASAL1, RBL2, RCCD1, REC8, REG3A, RFC1, RILP, RIN1, RPL11, RPL5, RPS18, RPS6KA5, RRAD, S1PR5, SAP18, SAT1, SCNN1A, SCNN1B, SCNN1G, SEMA3A, SEPTIN6, SERPINA1, SERPINC1, SERPINE1, SERPINH1, SF3A1, SGK1, SHROOM1, SIGMAR1, SIRT2, SIRT3, SIVA1, SKI, SLC10A3, SLC18A2, SLC19A3, SLC1A2, SLC25A1, SLC6A8, SLC9A3, SNRPD2, SOX10, SOX7, SPANXB1, SRPK3, SSX1, SSX2, SSX3, STAT4, STUB1, STXBP1, SUB1, TAP1, TCF7L2, TEAD1, TEK, TFAP2A, TFAP2B, TFPI, TGFBI, TGIF2, TH, THOC1, THRAP3, TLR3, TMEM185B, TMEM244, TNFRSF11A, TNFRSF13B, TP63, TRAF3, TRIM24, TRPV4, TSPYL2, TSPYL5, TTK, UBE2L3, UBE2N, VCAN, WAS, WNK2, WNT10B, WNT3, WNT7A, WTAP, XAGE1A, XAGE1B, YY2, ZBTB7B, ZFP57, ZFP82, ZNF292, ZNF296, ZNF671, ZNF711

Column: Table1.xlsx-Demethylation_gene-Gene_Symbol_7
Genes (375): AATF, ADAMTS4, AFF2, AFF4, AGO2, AHCYL1, ALDH1L1, ALX4, AMT, ANGPTL4, ANK2, ANKH, ANOS1, ARFGEF1, ARHGEF7, ARID3A, ASXL1, ATG7, ATP13A1, B3GALT5, BACH1, BACH2, BAG3, BMP5, CA10, CAPG, CCL17, CCNG1, CDC14A, CDK10, CDK11B, CDK13, CDK17, CDK20, CDKN2D, CDT1, CEP41, CHRNB4, CHST11, CLCA2, CLDN18, CNTF, CNTFR, COL9A1, COQ4, COX10, CPT1C, CREB3L1, CREB3L2, CRIPTO, CSE1L, CTTN, CUL5, CUX2, CX3CL1, CYP2S1, D2HGDH, DDX41, DGUOK, DHRS4, DHX15, DLX3, DOK2, DPAGT1, DPF2, DPYSL3, DUSP4, DUSP5, DYNC1I1, E2F3, ECD, EDA2R, EDAR, EDN2, EFTUD2, EGLN2, EIF2B2, EIF3F, EIF4B, EIF6, EMX2, ENTPD4, EPHB6, EVL, EXTL3, EYA4, EZH1, FABP1, FABP4, FAT1, FDXR, FIBP, FLRT3, FOSB, FOXE1, FOXO4, FOXP1, FSCN1, FZD7, FZD9, GALC, GALR2, GCNT2, GGT7, GHRL, GJC1, GPD1L, GPR68, GPX1, GSTM5, GTF2IRD1, HAND2, HDC, HDGF, HEPACAM, HGS, HIPK1, HIRA, HMGB3, HNF4G, HNMT, HNRNPR, HSF2, HTR1B, HTRA1, IFI16, IGF2BP1, IK, IL12A, IL15RA, IL17F, IL23R, IL5, IRAK2, IRF2, ITGA1, ITGA9, IVNS1ABP, KHSRP, KIF23, KIRREL2, KLF1, KLF2, KLK13, KMT5A, KMT5B, KRT17, KYAT1, L2HGDH, LAG3, LAMA2, LAMP1, LCN2, LMO2, LMX1A, LPP, LRG1, MAP3K14, MBTPS2, MED15, MED23, MEIS1, MFGE8, MLF1, MNAT1, MNDA, MORF4L1, MPC1, MSRA, MSRB2, MSRB3, MSX1, MTF1, MTHFD1, MTRR, MTSS1, MUC5B, MYBBP1A, MYBL2, MYO1A, MYO5B, NAB2, NACC1, NEFL, NEUROD1, NEUROG3, NFAT5, NFIA, NFIX, NHERF1, NHP2, NIPBL, NKX2-2, NKX2-5, NME2, NODAL, NOP56, NPPA, NPTXR, NR2C2, NSD3, NUCLEOLIN, OGDHL, ORC4, OTX1, PADI2, PAK6, PARP4, PAX1, PAX9, PCGF2, PCSK7, PDCD1LG2, PDE4A, PDE4C, PDE6C, PDK4, PEG10, PHC1, PHOX2B, PIAS3, PIWIL1, PKMYT1, PLA2G5, PLK3, PODXL, POLD3, POLR2B, POLR3F, POPDC1, POU2F1, PPIC, PPIE, PPIL1, PPP2R2A, PPP2R5E, PREP, PRG2, PRL, PRP4K, PRPF4, PRPF6, PRSS3, PSMD12, PSMD7, PTMA, PTPRD, PTX3, RAB4A, RAB5A, RAD21, RAD9A, RAG2, RANBP1, RAP1A, RASGRP3, RBBP8, RBM28, RBM8A, RBMX, RCAN1, RETN, RGS2, RHCG, RNF216, RPL10A, RPL18, RPL23A, RPL26, RPL27, RPL31, RPL34, RPL35, RPL7, RPL7A, RPLP0, RPS14, RPS2, RPS24, RPS3A, RPS6KA6, RPS9, RSPO2, RUVBL2, S100A9, SALL1, SATB1, SATB2, SDHC, SEC13, SEC23B, SELP, SEMA3F, SFTPD, SH3GL2, SI, SIGLEC8, SIX3, SLC10A1, SLC16A3, SLC22A2, SLC25A3, SLC29A3, SLC31A1, SLC5A5, SLC5A6, SLC67A1, SLC9A2, SLPI, SMARCA5, SMG1, SNRNP200, SNRPB, SOAT1, SON, SOX11, SOX18, SP100, SPAM1, SPN, SPTA1, SREBF2, SRPX2, SRSF1, SRSF5, SRSF6, SRSF7, SRSF9, SSBP1, STIP1, STK39, STRN, SUMO3, SUV39H2, TAF4, TAF6, TBR1, TBX21, TCERG1, TERF2IP, TFEB, TG, THY1, TIA1, TIGIT, TMPRSS4, TMSB4X, TNFSF4, TNS1, TOPORS, TRA2B, TRIM22, TRIM63, TRIO, TRPM2, TRPS1, TRRAP, TSC22D3, TSPYL1, TUFM, UBA2, UIMC1, UNC5B, UNC5C, USP1, VAMP7, VARS2, WDR77, XRN2, ZBTB16, ZBTB20, ZC3H14, ZMIZ1, ZMYND11, ZNF148

Column: Table1.xlsx-Demethylation_gene-Gene_Symbol_8
Genes (375): ABI3, ABO, ACOT12, ADGRB1, AEBP2, AHCTF1, ANGPTL2, ANKRD11, AOPEP, AQR, ARGLU1, ARID4A, ARID4B, ARL4C, ASTN2, ATAD2, B4GALNT2, BANK1, BAZ2A, BCAS2, BCL7A, BLZF1, BMS1, BOK, BRMS1L, BUD13, C1GALT1C1, CADM2, CAMP, CASP8AP2, CBLC, CCAR1, CCBE1, CCDC86, CD7, CD99, CDC40, CDK5RAP3, CEBPG, CEBPZ, CETN1, CHAF1A, CHD9, CHERP, CIDEA, CIZ1, CKMT1B, CLEC16A, COLGALT2, COPG2, COPS2, CORO1C, CPSF2, CRNKL1, CSMD3, CTDSPL, CWC22, CXCL2, CXXC4, CYGB, CYTIP, DAP, DAZAP2, DCAF13, DDX10, DDX24, DDX27, DDX43, DDX50, DDX54, DDX56, DEPDC1, DHX57, DKK4, DKKL1, DLX4, DMAP1, DMTF1, DNAJB4, DOC2B, E2F5, EBI3, EBNA1BP2, ECSIT, EGR4, EHD3, EIF3G, EIPR1, ELF5, ENY2, EP400, EPC1, ERH, ESCO2, ESF1, ESRP1, ESS2, ETV3, FAT4, FBXO28, FIP1L1, FNBP4, FNDC5, FTSJ3, GATAD2A, GBX2, GCM1, GEN1, GIPC2, GKN1, GOLGA1, GOLGA4, GPANK1, GPR158, GSDMA, GSDME, GTF2H2, GTF3C5, GTPBP4, GYG2, GZF1, HAND1, HBE1, HBP1, HEATR1, HES5, HINT2, HLF, HMBOX1, HNRNPUL1, HNRNPUL2, HOXA3, HOXA7, HOXB4, HOXC10, HSPA1B, HSPB2, HSPB6, HUS1B, IFRD1, IL27, ILF3, INA, ING3, INPP4B, IRX1, IRX4, ITGBL1, IVL, JAZF1, KCNA7, KLF12, KLHL13, KREMEN2, KRR1, KRT20, KRT23, L3MBTL2, LDHAL6B, LGR4, LHX2, LHX6, LIMD1, LMO3, LRRC3B, LUC7L2, LXN, LY6K, LYPD1, MAFG, MAFK, MAGEL2, MAGOH, MBTD1, MEAF6, MEPCE, METTL13, MFAP1, MGA, MPHOSPH6, MRPL15, MRPL24, MRPL43, MRPL49, MSRB1, MT1A, MT3, MTREX, MUC17, MYH1, NAB1, NAP1L1, NARF, NEUROG2, NIP7, NKAP, NOC2L, NOC3L, NOP14, NOP58, NPAT, ORMDL3, OSR1, PATZ1, PCDH18, PCDH20, PCDH8, PCGF1, PCP4, PDLIM4, PELO, PGAM5, PHLDA2, PHLDB2, PHRF1, PI3, PKNOX1, PLA2R1, PLCL1, PLCZ1, PLRG1, PMF1, POLR1G, POLR3D, POLR3E, POMGNT2, POU3F1, PRPF19, PRPF38A, PSD, PSMD11, PSME4, PUM3, RAB37, RAI1, RALGAPB, RALY, RASD1, RASGRF2, RASSF3, RASSF4, RASSF5, RBM15, RBM17, RBM22, RBM4B, RBM6, RC3H1, RCL1, RETREG1, REXO4, RGL1, RLF, RNF113A, RNF130, RNPS1, RPAP3, RPF2, RPL14, RPL17, RPL29, RPL32, RPL36, RPL6, RPS11, RPS8, RRP12, RRP9, RSF1, RSL1D1, RSL24D1, RSPO3, RSPO4, RTKN, RTKN2, SAFB2, SAMSN1, SAP30BP, SART1, SCAF11, SCG5, SCIN, SERBP1, SERPINB12, SEZ6L2, SF3A2, SF3A3, SF3B3, SF3B5, SF3B6, SH3BGRL, SHPRH, SLC15A4, SLC39A9, SLC44A3, SLC47A1, SLC6A16, SLC7A3, SMYD4, SNRNP40, SNRNP70, SNRPA1, SNRPD1, SNRPD3, SNRPF, SOX21, SPART, SRBD1, SRGN, SRRM1, SRRM2, SRSF4, STRN3, SUGP2, SYNM, SYNPO2, SYTL2, TAF10, TAF12, TAF5, TAF7, TANC2, TCEA3, TCF20, TCHH, TDRD9, TFEC, TKTL1, TLE5, TMED2, TMEM8B, TMSB10, TNIP1, TNS3, TRA2A, TREX2, TRMT10A, TRO, TSLP, TTF1, TULP2, ULBP1, USH2A, USP36, USP44, UTP14A, UTP4, UTP6, VGLL4, VPS72, VSTM1, WDHD1, WDR18, WDR3, XAB2, YEATS2, YEATS4, YTHDC1, YTHDC2, YTHDF3, ZBTB38, ZFP1, ZFP42, ZKSCAN1, ZMIZ2, ZNF12, ZNF207, ZNF24, ZNF3, ZNF318, ZNF331, ZNF462, ZNF644, ZNF687, ZRANB2
